Gene lists read by software from the paper's tables and supplementary files (Rummagene). Names were converted to human gene symbols, whatever the organism studied; row order is not kept.

Genes (318): ABAT, ABCA12, ABHD11, ACACA, ACOX2, ACTR3B, ACVR1B, ADCY6, ADIRF, AGR2, AKR1A1, ALCAM, ALDH3B2, ALDH4A1, ALOX15B, AMACR, ANP32E, AP1G2, APMAP, APOD, AR, ARFIP2, ART3, ATOX1, ATP2C2, AZGP1, BCAM, BCL11A, BIK, BLVRA, BLVRB, BMERB1, BMP4, BRINP3, BSCL2, C1orf115, CA12, CADPS2, CALU, CAMK2N1, CANT1, CCNO, CDK10, CDK18, CEACAM6, CEP15, CERS4, CERS6, CHIC2, CIB1, CIRBP, CLCA2, CLDN8, CLGN, CLIC4, CLN3, CNTNAP2, COQ4, CORO1B, CPD, CRAT, CRIP1, CRIP2, CRISP3, CTSV, CYB561, CYB561D2, CYB5A, CYB5R1, CYP4F8, DALRD3, DAPK1, DCXR, DDRGK1, DEK, DELE1, DGKD, DHCR24, DHRS2, DNAJC12, DOP1B, DRC9, DUSP10, DUSP4, DUSP5, DUSP6, ECHDC1, ECHDC2, ECI2, EFHD1, EGFL7, ELOVL5, EMP2, EN1, ERBB2, ERBB3, ERBB4, ESRP2, ETFA, FAAH, FAH, FAM171A1, FAM216A, FAM234B, FASN, FBP1, FEM1C, FERMT1, FGFR4, FHOD1, FMO5, FOXA1, FOXC1, FSCN1, FYCO1, FZD4, G6PD, GABRP, GALE, GALNT6, GALNT7, GATA3, GDF15, GFUS, GGCT, GHR, GINS4, GJB1, GPD1L, GPM6B, GPSM2, GPX4, GPX7, GRB7, GSE1, GSTM3, GUSB, HGD, HMGCS1, HMGCS2, HMGN4, HOXB2, HPRT1, HPX, HSPA4L, IDH2, INPP4B, IQGAP2, KANK1, KCNMA1, KIF13B, KIF23, KMO, KRT16, KRT17, KRT19, KRT23, KRT6B, KRT7, KYNU, LASP1, LDHB, LGALS8, LIMA1, LRBA, LRFN4, LRIG1, LRP10, LRP12, LRRC23, LRRC31, LYN, MAB21L4, MAGED2, MAPT, MCCC2, MEGF9, METRN, MIA, MICALL1, MID1, MIPEP, MKNK2, MLPH, MMP7, MPHOSPH6, MSMB, MSMO1, MSN, MSX2, MTMR2, MUC1, MYC, NCAPH, NECAB3, NEIL1, NHERF1, NME3, NNT, NPDC1, NQO1, NR2F1, NRAS, NRTN, NUDT4, PAPSS1, PBLD, PDLIM1, PEX11A, PGAP3, PIK3C2B, PIP, PKP1, PLAAT2, PLEKHF2, PLS3, PMAIP1, PNMT, POF1B, PPCS, PRELID3A, PRR15L, PSIP1, PTX3, QKI, QPRT, RAB17, RAB1B, RAB26, RABEP2, REEP1, REEP5, RET, RETSAT, RGL2, RGS5, RHOB, RND1, RNF103, ROGDI, S100A2, SACS, SCARB1, SCD, SCNN1A, SCUBE2, SEC16A, SELENBP1, SEPHS2, SERHL2, SERPINB5, SFT2D2, SGCB, SH3BP4, SIDT1, SLC16A1, SLC19A2, SLC22A5, SLC2A10, SLC37A1, SLC38A1, SLC39A14, SLC44A4, SLC67A1, SLC7A8, SLC9A1, SLC9A6, SPDEF, SPG11, SPP1, SPRED2, SPTLC2, SQOR, SRPK3, SULT1A1, SUOX, SYNGR2, SYT17, TBC1D9, TFAP2B, TFF3, TIMP2, TJP3, TM7SF2, TMBIM6, TMEM135, TMEM158, TMEM254, TMEM62, TMEM87A, TOB1, TOP2A, TOX3, TRIM36, TRPM4, TSC22D3, TSPAN13, TSPAN15, TSPAN8, TTC39A, TTK, TUBB2B, TUBB6, TYMS, UCP2, UGDH, UQCRQ, VPS37C, VWA5A, WFS1, XBP1, YEATS2, YIPF1, ZIC1, ZMYND8, ZNF467, ZNF552, ZNF652
Column: 1755-8794-2-59-S2.xls-Supplementary_Table_1-HUGO_Gene_ID
Caption: second proposed criterion for determining molecular equivalence by using Significance Analysis of Microarrays (SAM) [**2**]  Additional File 2The 100-probeset signatures for differentiating molecular apocrine and non-molecular apocrine phenotypes derived from Doane et al. and Farmer et al. cohorts individually. These gene signatures were derived from the Doane et al. and Farmer et al. samples separately following normalization using log transformation, quantile normalization, XPN processing and updated probeset definitions. There are 76 overlapping genes between the two signatures. The signatures were derived using Significance Analysis of Microarrays  Click here for file

Genes (91): ABCA12, ACSM1, AGR2, AKR1A1, ALCAM, ALDH3B2, ALOX15B, AMACR, APBB2, APOD, AR, AZGP1, BLVRB, BRINP3, C1orf115, CAB39L, CERS4, CIRBP, CLCA2, CLDN8, CLN3, CRAT, CRISP3, CROT, CYB561, CYB5A, CYP2J2, CYP4F8, DCXR, DHCR24, DHRS2, ECHDC2, FAH, FAM234B, FASN, FGFR4, FMO5, FOXA1, GALNT10, GALNT6, GALNT7, GGCT, GHR, GJB1, GPD1L, HGD, HMGCS2, IQGAP2, KCNMA1, KMO, KRT16, LARGE1, MAB21L4, MAGED2, MAOA, MKNK2, MLPH, MPHOSPH6, MSX2, NHERF1, NR2F1, PIP, PLAAT2, PMAIP1, REEP5, RETSAT, RND1, SCGN, SCNN1A, SEPHS2, SERHL2, SIDT1, SLC22A5, SPDEF, SPG11, SPRED2, TFAP2B, TFF3, TM7SF2, TMEM134, TMEM62, TRIM36, TRPV6, TSC22D3, TSPAN15, UCP2, VPS37C, XBP1, YIPF1, ZDHHC7, ZNF552
Column: 1755-8794-2-59-S3.xls-Farmer_et_al_Top_100-HUGO_Gene_ID
Caption: with updated probeset definitions. We apply SAM to the index cohorts and identify a **3**  Additional File 3The 346-probeset signature for differentiating molecular apocrine and non-molecular apocrine phenotypes. The signature was identified using Significance Analysis of Microarrays software on the combined Doane et al. and Farmer et al. cohorts at a false discovery rate of 0%. All data was normalized using log transformation, quantile normalization, XPN processing and updated probeset definitions. There are 76 overlapping genes between the two signatures  Click here for file

Genes (93): AGR2, ALCAM, ALDH3B2, ANP32E, APOD, AR, ARFIP2, AZGP1, BRINP3, C1orf115, CERS4, CIRBP, CLCA2, CLDN8, CORO1B, CRAT, CRISP3, CROT, CTSV, CYB5A, DCXR, DHCR24, DHRS2, ECHDC2, FAH, FAM234B, FASN, FBXO17, FGFR4, FMO5, FOXA1, FOXC1, FYCO1, G6PD, GALNT6, GALNT7, GGCT, GHR, GJB1, GPD1L, HGD, HMGCS2, IQGAP2, KCNMA1, KMO, KRT16, LARGE1, LDHB, LRFN4, MAB21L4, MAGED2, MAOA, MLPH, MPHOSPH6, MSX2, NCAPH, NHERF1, NRTN, PIP, PLAAT2, PMAIP1, QPRT, REEP5, RETSAT, RND1, SCNN1A, SCUBE2, SEC16A, SELENOP, SEPHS2, SERHL2, SERPINB5, SIDT1, SLC16A1, SLC22A5, SLC2A10, SPDEF, SPG11, SPP1, SPRED2, TBC1D9, TFAP2B, TFF3, TRIM36, TSC22D3, TSPAN15, TUBB2B, UCP2, XBP1, YIPF1, ZDHHC7, ZNF552, ZNF652
Column: 1755-8794-2-59-S3.xls-Doane_et_al_Top_100-HUGO_Gene_ID

Genes (192): A1CF, A4GNT, AAAS, AAK1, ABCD1, ABHD11, ABHD2, ABHD4, ABI2, ABT1, ACADVL, ACOX2, ACP1, ACTA2, ACTL6A, ACTR10, ACTR3B, ACVR1, ACVR1B, ACVR2A, ADA2, ADAM12, ADAMDEC1, ADCY6, ADCY7, ADD1, ADH1B, ADRA2A, AEBP1, AFF1, AGGF1, AGPAT1, AGR2, AGTR1, AHCTF1, AHNAK, AIF1, AIM2, AK2, AKAP12, ALCAM, ALDH1A1, ALDH4A1, ALDOA, ALOX15B, ALOX5AP, ALS2CL, AMELX, AMPD3, AMT, ANGEL1, ANGPT1, ANGPTL2, ANKMY2, ANKRA2, ANXA8, AP1G2, APBB3, APLNR, APOBEC3G, APOC2, APOL1, APOL3, AQP1, ARFIP2, ARG2, ARHGAP25, ARHGDIB, ARID4B, ARMC1, ART3, ASCC3, ASF1A, ASF1B, ASPM, ATAD2, ATF1, ATN1, ATOX1, ATP10B, ATP5F1C, ATP5MC2, ATP6V0C, ATP6V1B2, ATP6V1C1, ATP6V1C2, ATP7B, AUNIP, AZGP1, B2M, BAG2, BCAS2, BEX1, BGN, BHLHE40, BIRC3, BIRC5, BLM, BLVRA, BLVRB, BNC2, BOP1, BRAF, BRIX1, BSCL2, BTBD3, C4BPA, C8orf33, CACTIN, CACYBP, CAD, CALD1, CAPRIN1, CARTPT, CASP1, CAV1, CCDC86, CCT3, CD19, CD247, CD36, CD40, CD58, CD74, CD83, CDC7, CDC73, CDH11, CDKN3, CELA3A, CENPN, CFH, CHCHD3, CHERP, CHST15, CKLF, CLCC1, CMAS, CNIH1, COPS4, COQ2, CORO1B, CPVL, CRY2, CRYAB, CX3CR1, CYB5R4, CYP4A11, DAPP1, DGCR8, DNAAF2, DUSP1, EBNA1BP2, EFCAB11, ELOVL6, EMC7, ENY2, ERBB3, FAM13B, FLAD1, FMR1, FUT8, GNA11, GNL2, GPM6B, GPR183, GRK3, GTF3C1, HAUS3, HLA-A, ING1, INTS13, ITGB2, KANK1, KPNA2, MUC1, MYH9, NAA11, NECAB3, PPP1R2, PRRC2A, RIGI, SLC17A9, SPDL1, SRRT, TEX30, THEMIS2, TMEM230, TMEM254, UNKL, URI1, UTP25
Column: 1755-8794-2-59-S4.xls-SuppFile2-ARHGAP15
Caption: We identified the top 200 gene clusters using unsupervised GS (see Additional file **4**)  Additional File 4200 Gene Clusters Identified by Unsupervised Gene Shaving. A list of the genes in each of the top 200 gene clusters identified by unsupervised Gene Shaving. Analysis was performed on all samples (Farmer et al., Doane et al., Ivshina et al., Rouzier et al., and Sotiriou et al.) following normalization using log transformation, quantile normalization, XPN processing and updated probeset definitions  Click here for file

Genes (183): ACP1, ACRV1, ADAM11, ADAM23, ADIRF, ADSL, ADTRP, AKT1, ALDH3B2, AMD1, AMELY, ANXA8L1, AOC3, AP1M2, AP5M1, APEX2, APOL2, AR, ARFGAP1, ARHGAP8, ARHGEF15, ARHGEF16, ASAH1, ASPN, ATAT1, ATG12, ATG5, ATP5F1C, ATP6V0A1, ATP6V0E1, AURKA, AURKB, AZGP1, BACE1, BBOF1, BCAM, BCAN, BCL11A, BCORL1, BEST1, BIK, BIRC5, BORA, BPNT2, BRD2, BRF2, BTN3A1, C1QA, C1QB, C3, CA9, CACFD1, CACYBP, CALCOCO1, CASP1, CASP4, CASP8AP2, CCDC86, CCL2, CCL5, CCN2, CCNE1, CCR1, CCT4, CD1C, CD4, CD93, CDC14B, CDK2AP1, CDV3, CEACAM3, CENPM, CEP85, CFHR1, CHKB, CHST3, CIT, CKAP5, CLEC11A, CNIH4, CNN1, COL18A1, COL1A1, COL9A3, COMMD8, COPS5, COPZ1, CPT1B, CRISPLD2, CST3, CXCL10, CYP2A6, CYP2C19, CYP4A22, DBF4, DCHS1, DDX39A, DENND1C, DHX16, DMPK, DNM1L, DNMT1, DPP8, DPYD, DSE, EGR1, EHMT2, EID1, EMP3, EPAS1, EXOSC4, FAM171A1, FAM216A, FBXL7, FBXO11, FCHSD2, FCMR, FEM1C, FHOD1, FMO4, FOLR2, GABBR1, GABRR2, GART, GCFC2, GEMIN4, GMPR2, GNA11, GPSM2, GUCA2B, HERC5, HFE, HLA-C, HLA-DMA, HMGA1, HMGB3, IFI44, IFNA1, IL15RA, INF2, KANK2, KLHL22, KLK8, KPNA2, KRT19, LAMTOR3, LAPTM4B, LRFN4, MIS18A, MMADHC, MOB3B, MRPL9, MRPS30, MSN, MYL9, NAAA, NCF1, NXT2, PALM, PCID2, PCIF1, PDIA6, PDLIM7, PHKG2, PLIN1, PPP1R2, PRUNE1, RETREG3, SPTSSA, SYNE3, SYNM, TCTN3, TMEM204, TMEM222, TPGS2, TRMO, TRMT13, TRMT1L, TTC39A, TTYH1, TXNDC15, VTI1B, ZCCHC24
Column: 1755-8794-2-59-S4.xls-SuppFile2-CD2

Genes (165): ADGRF5, ALPP, ANAPC2, ANP32E, ANTKMT, ARL4D, ATF2, ATP10A, ATP2C2, ATP6V1D, BBS1, BRD4, BTAF1, BTG3, BTN3A2, BTRC, BUB1B, BYSL, C1QBP, C1orf115, C2, C3AR1, CADPS2, CAPN5, CCL14, CCL4, CCN1, CCNB1, CCNH, CCR2, CD14, CD248, CD86, CDC40, CDKN2AIP, CEACAM4, CEBPG, CEP15, CEP162, CHAF1A, CHIC2, CLCF1, CLDND1, CLEC4M, COL16A1, COL1A2, COL5A3, COL6A2, COMMD10, COPZ2, COX7A1, COX7C, CPD, CREBL2, CROT, CSRNP2, CTDSP2, CTSK, CXCL11, CYB561D2, CYP2A7, CYP2C9, CYP2D6, DAB2, DDX11, DEFA1, DERL2, DIS3, DKC1, DMWD, DNAJC10, DNPH1, DPT, DR1, DSC2, EAPP, ECT2, ELF5, ELL2, ETFB, EXOSC9, FAM111A, FAM184A, FARSA, FAS, FBXO28, FCGR2B, FOLH1, FPR1, FRMPD1, FTH1, FZD7, GAS6, GGH, GIMAP5, GM2A, GNG12, GYPB, HDAC2, HIKESHI, HLA-DMB, HMGB2, HNRNPU, ICAM2, ICE2, ID4, IFI35, IFI44L, IFNA10, IL2RG, IL32, IL7R, INA, ITCH, KIF2A, KLC1, KRT23, LAMP3, LUC7L, LYST, MAST2, MAT2B, MCM7, MED21, MIPEP, MORC2, MRPL13, MRTO4, MTMR2, MYLK, MYO9B, MYOM1, NDUFAF4, NOAZFP, NOCT, NOP56, NPM3, PFDN2, PJA2, PLS3, PPIP5K2, PPP1R2B, PSMC6, PSMD4, PTGDR2, RAD1, RECQL4, RIOX1, RNF19B, RNF40, SCD, SDC1, SINHCAF, SLC6A8, SMAP1, SMO, SNRPA1, SPACA9, TASOR2, TGS1, THBS4, TLN1, TRMT2B, TUBB, TUBGCP3
Column: 1755-8794-2-59-S4.xls-SuppFile2-CD3D

Genes (161): ADGRA3, ALPG, B9D1, BFAR, BHMT2, BLCAP, BTN3A2, C1D, CA12, CABIN1, CAPN10, CCDC51, CCL8, CCNA2, CCPG1, CCR5, CD163, CD53, CD63, CDK10, CEACAM6, CILP, CKAP2, CLEC2B, CLPS, CNOT8, CNR2, COL11A2, COL3A1, COL6A2, COMP, COQ10B, CTDSP1, CXCL12, CXCL14, CYB561, CYP2D7, CYREN, DCK, DCN, DDRGK1, DDX11, DEFA3, DGKA, DGKD, DHX29, DLC1, DLG3, DMXL1, DPH2, DPYSL2, DUSP10, DUSP11, E2F3, ECHDC3, EMP2, EN1, ERN1, ESRP1, ETFA, FCGR2C, FCGR3B, FGFR1, FOXA1, FOXC1, FST, FSTL1, FSTL3, FUCA1, GAR1, GATAD2A, GBP1, GDAP2, GGCT, GINS2, GLIPR1, GMPS, GOLGB1, GPSM3, GPX4, GSTM5, GTPBP4, GYPE, H2AX, HAAO, HEG1, HLA-DPA1, HLA-E, HYAL2, IFIH1, IFITM1, IFNA13, INTS7, ISCU, ITGA5, ITGB5, KATNA1, KLF5, KLHDC2, KPNA4, KRT14, LAMB2, LAP3, LAT, LMF2, LSM2, MADD, MAN2C1, MAP3K5, MAP3K7, MCMBP, MED17, MFGE8, MFNG, MGAT2, MGRN1, MRC1, MREG, MTHFD2, MYNN, MZF1, NECAB2, NECAP2, NEK4, NFATC4, NFIC, NOL6, NR3C1, OCEL1, PAPOLA, PHF20L1, PIK3CA, PIK3CD, PKP1, PLVAP, PMP22, PPRC1, PQBP1, PRCC, PRDM2, PRNP, PRR15L, PSMD4, PYGB, RANBP1, SCD, SCFD1, SCRIB, STMN1, TACC3, TAGLN, TMED3, TMEM135, TMEM14A, TWNK, UBE2V2, WBP11, WLS, YIPF1, ZFP36, ZNF768
Column: 1755-8794-2-59-S4.xls-SuppFile2-CD48

Genes (160): ARHGAP35, ATG13, BTN3A3, C4A, C6orf62, CBR4, CCNB2, CCPG1, CCR7, CDC123, CDC45, CDH2, CELF2, CFD, CHD1, CHMP2A, CIB1, CKS1B, CLASRP, CLCA2, CLEC7A, CLIC4, CLN3, COL5A1, COQ8A, COX10, CPN1, CPSF6, CRCP, CSE1L, CSF1R, CTBS, CTSS, DHCR24, DHRS12, DKK3, DLAT, DLGAP4, DLX4, DPF3, DPYSL3, E2F6, ECHDC1, ECM2, EPHB3, EPS8L1, ERBIN, ESPL1, F13A1, FAH, FANCI, FANCL, FASTKD4, FBLN1, FGD1, FGR, FMOD, FOXO1, FSCN1, FUBP1, G6PC2, GABRP, GALNT6, GAS1, GCHFR, GFUS, GHR, GMPPA, GPR107, GSTM4, GTPBP3, HAND1, HLA-DQA1, HLA-DQB1, HLA-F, HMMR, HNRNPA3, HNRNPF, HS3ST2, HSD17B11, HSPG2, HTT, IFIT1, IFNA14, IFT88, IL1R1, ILF3, IRF9, ITGA10, ITM2A, ITSN1, KLRG1, KRT17, LCP1, LILRB4, MED8, METTL25B, MFSD11, MGAT4A, MLN, MMP7, MORF4L1, MPP1, MRC1, MRC2, MRPL3, MT3, NCAPG2, NCF4, NDRG2, NFE2L2, NMI, NONO, NSD2, OIP5, ORC3, OTUB1, PAK1IP1, PARG, PCMTD2, PECAM1, PFDN4, PHF1, PIK3C2B, PKD1, PLAC8, POLR1E, POU5F1, PRF1, PRKAG1, PRKDC, PRUNE2, PSAT1, PSMB4, PTGER4, PTPN6, PUF60, RAD21, RASAL1, RASSF2, REXO4, RFX5, RIOK2, RNF123, RPL36AL, SCAMP4, SCHIP1, SCN1B, SESN1, SF3A2, SFPQ, SPRING1, SRP54, SSB, TESK2, TSTD2, TUBB, URB2, ZBTB20, ZYX
Column: 1755-8794-2-59-S4.xls-SuppFile2-CD52

Genes (150): ACKR1, BTN3A3, C4B, CAMKV, CAND1, CD37, CDC20, CDCA8, COL5A2, COTL1, COX15, CPA2, CPE, CREB3L1, CRIP1, CSAD, CYB5A, CYBB, DALRD3, DHX9, DRG2, DTL, DXO, DYSF, E2F4, EDNRA, EFEMP2, ENPP2, ENTPD5, ERBB2, FAM53B, FASTKD2, FBL, FCAR, FCGR1A, GABPB2, GALNT10, GALNT7, GAS7, GBF1, GDI2, GNG11, HDAC6, HECTD3, HLA-DQA2, HLA-G, HMGN4, HNRNPC, HSPA8, HSPB6, IDH2, IFI30, IFIT3, IFNA16, IGFBP6, IKBKG, IL12RB2, INHBB, ITGB5, ITM2B, JAK1, JPT1, KCNH2, KCTD13, KLK6, KMO, KRT5, LAMC1, LDLRAD2, LGALS9, LILRB3, LIPA, LMO4, LOXL1, LPO, LRBA, LRRC17, LSM12, LYZ, MAGED2, MCM5, MED28, MEMO1, MIA, MMP25, MOCS2, MRPL11, MRPL15, MRPL42, NASP, NFIB, NTF3, NUDCD3, NUDT3, OGFOD2, PAK4, PCLAF, PDCD11, PELI1, PES1, PHLDB1, PHLPP1, PIGB, PIKFYVE, PLSCR1, POLR1B, PPAN, PPCS, PRR14, PTAFR, QKI, RANBP1, RBM34, REV3L, RHBDF1, RHOA, RHOG, RIPOR1, RNASE6, RORC, RRP1, RSU1, RUNX3, SEL1L, SELP, SEMA4D, SF3B4, SLC25A1, SLC25A46, SLC29A3, SLC2A9, SLC35G2, SLC39A14, SLC43A3, SLC46A3, SMG5, SRSF1, SRSF3, STAT4, STRN4, SUSD6, TINF2, TMEM131L, TMOD1, TMX1, TRAPPC8, TRMT11, TSPAN1, UBAP2, VRK2
Column: 1755-8794-2-59-S4.xls-SuppFile2-CD8A

Genes (139): AGFG1, ARHGAP45, CALU, CCDC9, CDCA3, CHEK1, CLCA1, COL6A3, COLEC11, CREB1, CRIP2, CTSC, CTSO, CTSV, DCXR, DEK, DGCR6, DUSP6, EDF1, EPRS1, EVI2B, F2RL1, FABP4, FAM13A, FANCC, FANCG, FASN, FCGR2A, FYN, GBP1, GLT8D2, GMNN, GNAO1, GPD1L, GPX7, GTF3C3, HIP1, HNRNPD, HOXB2, HOXC11, HPRT1, HSPA14, HSPE1, IFNA17, IGF2, IGFBP4, IGFBP7, IGSF6, IL13RA1, INPP5A, IQSEC1, ISG15, ISG20L2, KIF22, KLF2, KLHDC3, KRT38, KRT6B, KRT7, LAIR2, LBR, LGALS8, LMNB1, LSP1, MITF, MLH3, MLST8, MTERF3, MXRA5, MXRA8, MYO15A, NBL1, NOLC1, NOP16, NOX1, NPDC1, NR3C1, NUP37, OLFML2A, OR1D2, PAPSS1, PARP1, PCGF2, PFDN1, PLA2G4B, PLEKHO2, POLR1C, PPAT, PPP3CB, PPP6R1, PROM1, PSG4, PSMB10, QPCT, R3HDM1, RALBP1, RANBP1, RAP1B, RAP2C, RBM14, RET, RHEB, RHOT2, RNF111, RNPEP, RPS6KA3, RRP15, RTP4, RUVBL2, RWDD3, S100A1, SASH3, SENP3, SERPINB9, SH2B2, SLC25A16, SLC30A5, SLCO2A1, SMARCA4, SNED1, SOD2, SPR, STAC, STAT2, STK38, SYK, TACC1, TBC1D9B, TCEAL1, TMEM176B, TMPRSS15, TPM2, TSPAN4, TTC13, TUBB6, UBAP2L, UBE2D3, VPS72, ZFR
Column: 1755-8794-2-59-S4.xls-SuppFile2-CORO1A

Genes (123): CAMK2N1, CENPA, CTPS1, CYB5R1, DAZAP2, DGCR6L, DOK5, DPM1, DRD5, DUSP4, EEF1A2, FAP, FCER1G, FCGR2A, FHL1, FRMD8, GAK, GCC1, GCC2, GNRH2, GPR27, GSS, GZMB, HDGF, HEATR1, HLA-DQB1, ICAM1, IFNA2, IKZF5, IL16, IMPA2, INPP5D, INS-IGF2, INTS8, ITGB3, JAM3, KAT2B, KCTD12, KIF11, KIF13B, KIN, KLHL2, LAMA4, LMBR1L, LOXL2, LPAR6, LRRC32, LRRC8D, LTBP2, LYPLA2, MAF, MST1, MTARC2, MTMR12, MX1, NAIP, NDN, NID2, NOTCH4, NPL, NQO1, NR1H2, NRCAM, NUDT21, P2RX1, P4HTM, PAFAH1B2, PDIA6, PDS5A, PDSS1, PHKA1, PLA2G6, PLEKHB1, POLE2, POLR1G, PPP2CA, PRKDC, PSG7, PSME1, PTBP3, PTPA, PTX3, PUS1, RBM28, RNASE4, RNF39, RXRA, SCP2, SEMA4F, SFRP1, SFSWAP, SHTN1, SLC15A3, SLC26A2, SLC26A6, SLC2A4RG, SNRPA, SNRPB, SNRPE, SNX2, SPOCK2, SPSB3, SRP19, STARD3, STUB1, STX17, SYT11, TEX10, TFDP2, TIMM23, TM9SF1, TMEM158, TMEM62, TNPO2, TREX1, TRIM29, TSFM, TSR1, TUSC2, VCAM1, VIM, VSIG4, WAPL
Column: 1755-8794-2-59-S4.xls-SuppFile2-DOCK2

Genes (107): CDK5RAP2, CENPF, CIRBP, DDX18, EZH2, FARP2, FBN1, FBXL5, FCGR2B, FGL2, FOXN3, G6PD, GALC, GCAT, GLUD2, GNAZ, GPR137B, HAT1, HFE, HLA-B, HOXC4, IDO1, IFI16, IFNA4, IGF1, ILF2, IPO13, ITK, KDM4B, KRT16, LAGE3, LAMB1, LAT2, LHFPL6, LMNB2, LRP1, LRPPRC, MAGOH, MB, MCM4, METRN, MFAP5, MLPH, MPHOSPH6, MRPS17, MSX1, MTMR9, NEK11, NFRKB, NNMT, NQO1, OAS1, OLFML1, OPRPN, PAK2, PANK3, PANX1, PBX2, PCOLCE, PIK3C2G, PIK3R2, PLCD1, POLR1C, POU2F1, PPP2R3C, PRDM14, PRKACB, PRPF18, PSME2, PTDSS1, PTPRE, QPRT, RAB17, RAN, RBM8A, RING1, RMI1, ROPN1, RPIA, RRP1B, SAR1B, SCARB1, SENP6, SERINC1, SIN3B, SLAMF8, SLC11A1, SLC38A1, SLC7A5, SNRK, SPATA20, SRPX, STX1A, TAF6, TGIF2, TM9SF1, TMEM176A, TMPO, TNFAIP3, TNFSF12-TNFSF13, TOMM40, TRANK1, TRIM2, TRIM21, TRIM8, VGLL1, ZNF136
Column: 1755-8794-2-59-S4.xls-SuppFile2-EVI2A

Genes (99): ATOSB, CEP55, CHST4, DNAJC12, ELAVL1, ESRP2, FBXO5, FCGR2C, FYCO1, GALE, GDF9, GLYAT, GOLGA1, HBS1L, HCK, HLA-C, HTRA1, IFNA6, JOSD1, KDM6B, KIFC1, KLRK1, LCT, LIMS2, LRRC14, LRRC42, LSM8, LYN, MAD2L1, MCM3AP, MDC1, MGST2, MICALL1, MSH2, MTA1, MYL5, MYO15B, NCAPD3, NDC1, NFYA, NID1, OAS2, OLFML3, OR1E1, PBLD, PFKFB1, PGAP3, PHKA2, PLPP1, PNPLA6, POGK, POLD1, PPP1R14D, PRKAG2, PRPSAP2, PRRG1, PTGDS, PTPN9, PUM3, RAB31, RABEP2, RAD54B, RAMP3, RASSF7, RBM5, RBM6, REEP5, RIPK2, ROPN1B, RRM1, RRP8, RUVBL1, SCRG1, SEC24A, SEPHS1, SERPINF1, SIRT2, SKAP2, SOAT1, SOX13, SP100, SPARCL1, SPCS2, STAT1, STOML2, SYN2, SYNE1, TFEC, TIMM17A, TNFAIP8, TNFSF13, TOMM22, TSR2, TUBG1, UBA3, WNT2, WWP2, XPO1, ZDHHC3
Column: 1755-8794-2-59-S4.xls-SuppFile2-GIMAP4

Genes (90): ARHGAP32, CKS2, CYP4F12, DUSP5, FCGR2B, FEN1, FZD4, GART, GLRX3, GP1BA, GPRC5D, HFE, HLA-DRA, ICA1, IFNA7, ISCA1, ITPK1, KIAA0232, LARP7, LHX3, LPXN, LRRC15, LSM4, LTB, MCAT, ME2, MET, METAP2, MFN1, MKNK2, MSMO1, MYO1C, NCAPG, NEIL1, NKRF, NME1, NRIP1, NRIP3, NTRK3, NUP205, OLFML2B, OPTN, OR1E2, PDGFRA, PLK1, PRKD2, PRRG2, PSIP1, PTGER3, RAB1B, RAB6B, RALB, RARRES2, RARS1, RBM38, RCBTB2, RGL2, RRS1, RSAD2, RTEL1, SAA4, SCNN1A, SEC22B, SERPINB5, SNRPE, SOD2, SP110, SPARC, SPTLC2, SUPV3L1, SYNGR1, TBC1D2B, TCF4, TGFBR2, TIPIN, TLN2, TMED7, TNS2, TPP1, TRA2B, UBD, UCHL5, VARS1, VGLL4, WDR12, YME1L1, ZBTB43, ZNF232, ZNF410, ZSWIM8
Column: 1755-8794-2-59-S4.xls-SuppFile2-GIMAP6

Genes (77): CERS6, DLGAP5, ELOVL5, FAM234B, FCGR3A, FEN1, GPLD1, HNRNPR, IGHMBP2, IQGAP2, KAT6B, KRT85, LAIR1, LIMD1, LUM, LY86, MBOAT2, MGAT4B, MIER2, MRPL12, MTPAP, MYBL1, NCBP1, NME1-NME2, NOX4, NRAS, PAPPA2, PAQR4, PBX1, PCNA, PCNX2, PDGFRL, PEX13, PLCG1, PPP2R5D, PRKCH, PRKD3, PTPRCAP, QKI, RCC1, RFTN1, RHOC, ROGDI, RPP30, SDHB, SEMA4A, SEMA5A, SERHL2, SH2B1, SH3BP2, SH3BP4, SLC19A2, SLC67A1, SLN, SNRNP70, SOX10, SQOR, STAB1, TAF2, TBX19, TCF20, TFB2M, TGFB1I1, THBS2, TLR2, TTC1, UBA7, UCK2, UMPS, VBP1, VCAN, VPS13C, VWF, WARS1, WDR77, ZNF267, ZWINT
Column: 1755-8794-2-59-S4.xls-SuppFile2-GMFG

Genes (63): ELOC, FBP1, FCGR3B, FOXF2, GSK3A, HLA-B, KCNMA1, LAPTM5, MEX3C, MGLL, MMP2, MOB1A, MTCH2, MUC3B, MYO1F, NALF2, NAPA, NES, NHERF1, NIP7, NISCH, NME3, NUAK1, NUDT4, NUP88, OR2S2, PAICS, PDLIM2, PEX12, PIMREG, PKMYT1, PML, PPME1, PRKRA, PSRC1, PUS7, PVRIG, RAD9A, RASA1, RETSAT, SERPING1, SFRP4, SGCB, SLC37A4, SLC43A1, SNUPN, SPART, SRRM2, TCF7L1, THAP11, TMEM134, TMEM94, TROAP, TSC1, TTLL4, UCP2, USP6, VPS52, WDR1, YBX1, ZBTB5, ZCCHC10, ZFHX4
Column: 1755-8794-2-59-S4.xls-SuppFile2-GZMA

Genes (53): CAVIN1, CDK17, CYTH4, FOXM1, GALR3, GATA3, GINS1, IFFO1, ITGAM, KAT8, LRP10, LST1, MAP2K5, MICALL2, MRE11, NDUFA2, NUMA1, NUP155, PCDH12, PDCD5, PDGFRB, PFDN5, PGLYRP4, PHF20, POP7, PRRX1, PSKH1, RAB1A, RAC2, RELN, RFC3, RIF1, ROR1, RPH3AL, SCAPER, SEC16A, SELENOP, SH2B3, SH3BGRL, SIDT1, SIL1, SSH3, SULT1A3, TMEM161A, TNFRSF6B, TOX3, TRIB3, TSC22D3, USF2, VPS11, WNK1, YIPF5, ZFYVE16
Column: 1755-8794-2-59-S4.xls-SuppFile2-GZMK

Genes (44): ECI2, GOSR2, GPSM2, IFNA10, IGBP1, IRF1, KIF14, LDHB, LY96, MAN2B2, MNDA, MRPL19, NFE2L3, NIPAL2, NUP153, PIGB, PIWIL2, PNO1, POSTN, PRSS23, PSMD10, PURA, RAB28, RNASEH2A, RNF103, RNF138, RPRD1A, SAMD4B, SEH1L, SELL, SERHL2, SGMS1, SLC33A1, SNAP23, SPDEF, SPOCK1, SULT1A4, TMEM97, TNFRSF1B, TP53I11, TRPM4, WDTC1, ZC3H14, ZSCAN32
Column: 1755-8794-2-59-S4.xls-SuppFile2-HCLS1

Genes (41): CEP104, IFNA14, INPP4B, KIF20A, KIF2C, LIMA1, MCC, MRS2, MS4A4A, NCKAP1L, ODC1, OS9, PADI1, PIP, PLAGL2, PLXDC1, PMAIP1, PRDX4, PSMB8, RIN1, RNASEH2B, RPL39L, RTCA, SEPHS2, SERBP1, SKP2, SLC1A1, SMAD4, SMC2, SNAI2, SSRP1, TBL1XR1, TFAP2B, THY1, TIMP3, TNK2, TRIM24, TXNL4B, UQCRQ, WAS, ZNF580
Column: 1755-8794-2-59-S4.xls-SuppFile2-IL10RA

Genes (29): IFNA16, IPO5, KCNK5, KIF4A, KLHL18, MDFI, MSX2, NCF2, ORC4, PLEK, PLEKHG6, PLEKHJ1, POLR2F, PRMT3, PSMB9, RBCK1, REEP1, RNF6, SIDT2, SLC9A1, SMPDL3A, SNRPD1, SPRY4, STIL, TFDP1, TFF3, TMBIM4, VPS37C, YPEL1
Column: 1755-8794-2-59-S4.xls-SuppFile2-IL2RB

Genes (30): IFNA17, LASP1, LCORL, MYC, MYL4, PPP1R9A, PRB1, PRKX, RFC2, RPE, SAMSN1, SARAF, SERF2, SIGLEC6, SLC16A1, SLCO2B1, SMCHD1, SMNDC1, SNRPG, SREK1, SRPK1, STAT1, TMEM131, TRIP13, TSPAN31, UBE2S, VIPR1, XBP1, ZMYND8, ZNF253
Column: 1755-8794-2-59-S4.xls-SuppFile2-IRF8

Genes (24): IFNA4, LRIG1, MCM10, MED16, NCAPG, NFATC1, ORAI3, PRB2, RAP1GAP, RGS3, RHOB, SLC2A11, SLC7A7, SNAPC3, SRR, SULT1A1, SUMO1, TAP1, TLR1, TMEM184C, TRIM34, YBX1, YPEL5, ZNF747
Column: 1755-8794-2-59-S4.xls-SuppFile2-LCK

Genes (21): IFNA6, LRRFIP1, MCM2, MELK, NR4A1, PRB4, SCUBE2, SGSM2, SIRT6, SLC2A10, SLCO3A1, SRGN, SSBP1, SUMO1, SUOX, TNKS2, TRIM22, TRIM6-TRIM34, TSNAX, TSR1, USP13
Column: 1755-8794-2-59-S4.xls-SuppFile2-LCP2

Genes (18): IFNA8, LZTR1, MCM3, MEGF9, NDC80, PRELID3B, PROP1, PRX, SFT2D2, SPG11, ST7, SURF1, TGM2, TYROBP, UBE2L6, WDR3, WFS1, ZNF143
Column: 1755-8794-2-59-S4.xls-SuppFile2-NKG7

Genes (11): IL1B, MCM6, NAT1, NUSAP1, OR2C1, PSG9, RAD17, SLC7A8, TAF4B, TBC1D9, TTF2
Column: 1755-8794-2-59-S4.xls-SuppFile2-PSCDBP

Genes (11): KCNIP1, MKI67, PBK, PDLIM1, PPIL2, RHOD, RNASEL, TFCP2L1, TMBIM6, VCY, VRK1
Column: 1755-8794-2-59-S4.xls-SuppFile2-PTPRC

Genes (9): KCTD20, MSH6, PFN2, PPM1F, SDAD1, SERPINB3, TGFB3, TSPAN13, VCY1B
Column: 1755-8794-2-59-S4.xls-SuppFile2-SLA

Genes (9): NCAPD2, PRKX, RACGAP1, SERPINB4, SHQ1, TBC1D10B, TM4SF1, TSPAN15, ZKSCAN3
Column: 1755-8794-2-59-S4.xls-SuppFile2-Unnamed_26

Genes (8): PAAF1, PRC1, PRR13, RAD51AP1, SLC7A9, SMOX, UGDH, USP1
Column: 1755-8794-2-59-S4.xls-SuppFile2-Unnamed_27

Genes (7): PTTG1, RAB5B, SPRR1A, TFAP4, TOP2A, TP53TG3, ZNF8
Column: 1755-8794-2-59-S4.xls-SuppFile2-Unnamed_28

Genes (6): PIK3R5, RFC4, SLC22A5, THAP7, TPX2, VAMP2
Column: 1755-8794-2-59-S4.xls-SuppFile2-Unnamed_29

Genes (5): DNAI4, POLE, SMC4, TP53BP2, TYRO3
Column: 1755-8794-2-59-S4.xls-SuppFile2-Unnamed_30

Paper: PMC2753593
